Paper: PMC5866017
Gene lists read by software from the paper's tables and supplementary files (Rummagene). Names were converted to human gene symbols, whatever the organism studied; row order is not kept.

Column: mmr-17-04-5744.nxml--Unnamed_1
Caption: collagen type IV α2 chain (COL4A2) and solute carrier family 39 member 1 (SLC39A1; **Table IIA**)  Top 10 most significantly up- or downregulated differentially expressed genesNameSPP1MMP11COL1A1TMSB10AGRNCOL4A1COL10A1MCM3COL4A2SLC39A1FXYD1CYP2A13CTHAPOFOTCHAO2GLYATPCK2MTTPCYP4A22
Genes (20): CYP2A13 PCK2 COL4A2 OTC APOF GLYAT MTTP AGRN HAO2 CYP4A22 FXYD1 COL10A1 MCM3 TMSB10 SPP1 COL4A1 MMP11 COL1A1 SLC39A1 CTH
